Paper: PMC10895967
Source: Rummagene, which extracts columns of genes from supplementary tables. Genes are given as human symbols even where the study used another organism, and not in the table's order.

Column: AMS-20-1-182909.nxml-Table_I-Parameter
Genes (5): DLST, LIPT1, DBT, PDHA1, DLAT
